Paper: PMC11474227
Gene lists read by software from the paper's tables and supplementary files (Rummagene). Names were converted to human gene symbols, whatever the organism studied; row order is not kept.

Column: NIHMS2025372-supplement-1.pdf-3--1
Genes (20): LAMA3, FN1, ETS1, CTNNB1, OCA2, LAMB1, CDH2, LAMB3, CDH1, LAMC1, KRT18, SDC1, AIFM2, TRIM28, VIM, GATA6, LAMC2, EPCAM, TJP1, KRT19

Column: NIHMS2025372-supplement-1.pdf-3-Unnamed_3
Genes (30): KRT18, CDH1, LAMC1, FN1, VIM, ZEB1, LEF1, SDC1, LAMC2, KRT19, LAMA3, COL3A1, LAMA1, LAMB1, CTNNB1, CXCR4, ITGB6, ETS1, LAMB3, GATA6, SNAI1, COL1A1, CDH2, TWIST1, AIFM2, TRIM28, GSC, ERBB3, ITGB1, ACTA2

Column: NIHMS2025372-supplement-3.xlsx-Proteomics_cluster_members-Gene_name
Genes (82): TGFB1, AKT2, MAP4K3, MAX, CAMK2G, CBLB, CACNA2D1, NFKB2, FLNA, FAS, CAMK2D, PRKACB, PRKAA1, PLCG2, CDC42, MAPKAPK3, RAC2, PAK1, MAP2K2, GNG12, MAP3K1, MAP2K7, ABL2, NCK1, RPS6KA1, MAP3K20, HSPA1L, CRKL, PLA2G4A, RELB, SHC1, RASA1, PPP5C, CAB39, IKBKB, RPS6KA3, TAB1, PTK2, RRAS, EGFR, DUSP3, TAOK2, MAP4K4, CRK, ERBB2, TAOK1, MTOR, RAC1, STK3, PPM1A, PRKACA, MAP3K7, MAPK3, FLNB, HSPB1, KRAS, RHEB, AKT3, MAPK8, MAPT, PDPK1, STMN1, RELA, CHP1, DUSP22, NF1, EIF4E, RPS6KA5, MAPK13, CBL, PPM1B, LAMTOR3, ARRB1, ABL1, EIF4B, STAT5B, AKT1, PRKCA, NFKB1, PAK4, TSC2, MAP2K1

Column: NIHMS2025372-supplement-3.xlsx-Phosphoprot_cluster_members-Gene_name
Genes (63): MAPK1, PRKCA, BRAF, PIK3R2, DAXX, TAB2, RICTOR, NFKB1, FLNB, AKT2, EIF4B, MAP3K5, PAK4, CAMK2G, MAP3K20, ABL1, TAOK1, HSPA8, GNG12, ABL2, MAP2K2, MAPT, FLNC, RPS6KA3, MAP3K4, TAB1, ARAF, MAP3K2, RASGRF2, EGFR, RPS6KA6, PTK2, MTOR, DUSP9, STMN1, ERBB2, NF1, MAPK3, MYC, TP53, EIF4EBP1, NRG1, SOS1, STAT5B, TAOK2, RPS6KA1, CRKL, TSC2, SHC1, ARRB1, FLNA, MAP3K3, MAP4K4, ULK1, RPTOR, JUN, PLA2G4A, SRC, RASA1, ELK1, NCK2, HSPB1, IKBKG

Column: NIHMS2025372-supplement-4.xlsx-RAS_dep_protein_list-Gene; NIHMS2025372-supplement-4.xlsx-RAS_dep-Proteomic-Gene; NIHMS2025372-supplement-4.xlsx-RAS_dep-Proteomic-Gene_1; NIHMS2025372-supplement-4.xlsx-RAS_dep-Transcriptomic-Unnamed_9
Genes (49): PLAGL1, COL17A1, COL4A1, RUNX3, YAP1, CDH1, VIPR1, SH3TC2, CEACAM1, MTOR, FCHSD2, AKT2, GALNT5, NFE2L2, ALPK2, SOX9, RBPMS2, RFTN1, AKT1, NPAS2, SLC47A1, KEAP1, KLF4, MSRB3, ST14, A1BG, AREG, ICAM5, HDIP1, EVL, RAB25, MST1R, EREG, SPINT1, TSPAN8, ESRP1, TZMP1, CORO6, PHYHD1, TMPRSS2, LFNG, SYK, ITGB6, ZEB1, TUSC3, GRHL2, EPS8, STK11, HNMT

Column: NIHMS2025372-supplement-4.xlsx-RAS_dep-Transcriptomic-Data_obtain_from_the_DepMap_portal_OmicsExpressionProteinCodingGenesTPMLogp1
Genes (50): CORO6, VIPR1, ICAM5, KLF4, ITGB6, STK11, COL4A1, EVL, RBPMS2, AREG, AKT2, COL17A1, TZMP1, KEAP1, ALPK2, LFNG, A1BG, ZEB1, MST1R, EPS8, CDH1, NPAS2, YAP1, MTOR, SH3TC2, TMPRSS2, GALNT5, NFE2L2, SOX9, RPS6KA1, RFTN1, AKT1, CEACAM1, HNMT, TUSC3, SLC47A1, RUNX3, HDIP1, GRHL2, SYK, TSPAN8, RAB25, PHYHD1, ST14, PLAGL1, SPINT1, FCHSD2, ESRP1, EREG, MSRB3

Column: NIHMS2025372-supplement-4.xlsx-EMT_protein_list-Gene; NIHMS2025372-supplement-4.xlsx-EMT-Proteomic-Gene; NIHMS2025372-supplement-4.xlsx-EMT-Proteomic-Gene_1
Genes (33): KRT19, LAMB3, ACTA2, LAMA1, CTNNB1, CXCR4, FN1, ZEB1, EPCAM, COL3A1, KRT18, GSC, ETS1, SNAI1, LAMC2, FOXC2, LEF1, SNAI2, VIM, LAMC1, LAMB1, AIFM2, ERBB3, COL4A1, LAMA3, CDH1, TWIST1, TJP1, SDC1, CDH2, COL1A1, GATA6, TRIM28

Column: NIHMS2025372-supplement-4.xlsx-EMT-Transcriptomic-Data_obtain_from_the_DepMap_portal_OmicsExpressionProteinCodingGenesTPMLogp1; NIHMS2025372-supplement-4.xlsx-EMT-Transcriptomic-Unnamed_9
Genes (35): LAMC1, GATA6, COL4A1, KRT19, ITGB1, FN1, ZEB1, ETS1, LEF1, SNAI2, CDH1, TRIM28, TJP1, EPCAM, ACTA2, CTNNB1, LAMA3, ERBB3, LAMC2, SNAI1, VIM, LAMA1, TWIST1, LAMB1, FOXC2, COL1A1, GSC, SDC1, AIFM2, LAMB3, KRT18, COL3A1, CXCR4, ITGB6, CDH2
